Paper: PMC1421501
Gene lists read by software from the paper's tables and supplementary files (Rummagene). Names were converted to human gene symbols, whatever the organism studied; row order is not kept.

Column: gkl119.nxml--Gene
Caption: genes. A majority of these genes contain putative E2F binding sites in their promoters (**Table 2**)  E2F-1 regulated genesRYBPZNF22PKNOX1RCORBMI1FHL1TRIP-Br2PRDM2
Genes (13): RCOR1, ZNF22, RYBP, PRDM2, ELAC2, PKNOX1, CCNE1, EED, EZH2, SERTAD2, SOX2, BMI1, FHL1

Column: gkl119.nxml--Gene_symbol
Caption: genes. A majority of these genes contain putative E2F binding sites in their promoters (**Table 2**)  E2F-1 regulated genesRYBPZNF22PKNOX1RCORBMI1FHL1TRIP-Br2PRDM2
Genes (8): ZNF22, PRDM2, RYBP, RCOR1, BMI1, SERTAD2, PKNOX1, FHL1
